Paper: PMC10353998 (part 24 of 25)
Gene lists read by software from the paper's tables and supplementary files (Rummagene). Names were converted to human gene symbols, whatever the organism studied; row order is not kept.

Column: 41467_2023_39965_MOESM12_ESM.xlsx-MXE_WTvsNLS_R634Q-_These_data_were_generated_with_rMATS_turbo_31_package_v4_1_1_with_default_statistics_and_column_naming_
Caption: and exon skipping events 277 compared to 536, respectively, Supplementary Fig. 4g–i, Supplementary Data **9**  Supplementary Data 9
Genes (1836): MIB2, COMMD7, HDX, PDE10A, LINS1, USP37, ECI2, RSPH3, EFCAB13, MACROH2A1, IRAG1, PPP6R2, ZNF814, XPNPEP1, KIAA0825, METAP2, ING5, WDFY1, EXOC6B, FAM169A, IRF7, POMGNT1, ARID1B, SH3D19, MCCC2, SERAC1, EPHB4, RANBP10, CARMIL1, PAFAH1B1, TRIP12, CTNS, SIK3, PDE9A, SPARC, EIF4G1, SYNJ2BP-COX16, CTDP1, CNOT2, UBE2C, ARHGEF12, SRP72, GARNL3, CRYZL1, MACF1, HJURP, IP6K2, NDST1, APBB2, MRPL48, SUGP1, OBSCN, ARPP19, N4BP2L1, HMCES, USP32, SPIDR, PSTK, FBXO7, NUMB, ACAD8, ZNF778, OSBPL10, NDE1, RNF216, LTBP1, CRELD2, ZNF470, TMEM98, ELP2, ARHGEF9, DHDDS, SNCAIP, CFDP1, STRN3, APP, MTA3, MRPS10, TMEM135, HSD17B12, CEP112, SLC38A12, IL17RC, PSMC6, BZW2, ESCO1, DRAM1, MTHFSD, MBNL1, FHAD1, SELENBP1, EVI5, ASPH, TPM1, MKS1, MICAL2, HABP4, GSR, PRMT7, RPS25, BCAP29, DNAH14, SIN3A, SLC25A30, BKGD, LUC7L2, CDK10, TNFSF13, DMD, COPZ1, CERS4, RELCH, ACAN, MTX2, EIF2A, SLC50A1, FOXP1, CKLF-CMTM1, HOOK3, DPY19L4, HMGN3, ADNP, SYT7, HNRNPD, ARHGAP12, HHAT, APBA2, CBLB, STAU2, ZBTB8A, ZNF143, CFAP20DC, CCNY, RBP7, BMPR1B, NCBP3, RAB3IP, CRPPA, RIPK1, DLG1, MAEA, RNF146, ANKRD6, XRCC6, CEACAM19, CDK4, ABCF1, TFDP1, CCNYL1, MED13L, TBC1D22A, RAP2C, SAP30BP, MVK, CASP8, BANP, ABHD17B, CENPH, GABPA, SPP1, TM7SF2, DZIP3, DDR1, ATP7A, ZNF654, ENDOV, TMEM126B, IRAK1, TRIM37, MYNN, PEAR1, DDX6, SLC35D4, ATP7B, VPS13B, SRCIN1, RUBCN, HPSE, ABI3BP, C22orf23, AP2A2, ANO4, ETFB, RABEP1, SPRYD3, NIPBL, SEMA5A, GSPT1, SLC8A1, ZNF83, SIRT1, DDB1, NSRP1, RAB5IF, STK38L, BID, ZMYM2, SMARCA2, DEK, NDUFS1, HDAC5, ASH2L, CASK, ADAMTS1, TSLIG1, STAG1, KIFBP, HDAC11, TARBP1, OGA, ZNF562, ANKRD24, ACTG2, NR2C1, COQ8B, SLC39A9, PPIA, RBBP7, MEF2D, UBAP2, RASA3, DOCK7, UBE2Q2, MAPKAPK5, CMC1, CTSC, ANKRD42, ACSL3, FER, TCP1, LARGE1, CRACD, ERBIN, ACIN1, TBC1D1, FMR1, MINDY3, HDDC2, MDM2, RABEPK, PLS3, IDE, ZNF250, MAP4K4, COPS7B, USP25, RAD51D, ZNFX1, PDLIM1, LCOR, RPL26, DLAT, BIRC6, SLC47A1, TPM2, RMDN1, RNLS, FAXDC2, SNX17, FLVCR2, CD99L2, BTN2A2, SCN9A, EIF2B1, ANP32E, PTPN2, PSMA4, BAZ2B, SPATA18, ZFX, TRPC4, SPAST, MYOCD, TBCE, MPDZ, NEDD4, USP13, TOPBP1, ZNF559, FPGS, TRIM5, SNAP23, EFR3B, MPP2, MYO6, NT5C2, WASF3, TAB2, PSMD1, PPP2R5C, NAA25, RUFY2, EIF3A, PFDN5, PDCD2L, APPL1, NUBPL, RPS3, CSRP3, GTF2F2, SGSH, CYRIB, PSME3, ZNF532, VAPB, FAM13A, DGKZ, PXDN, GET1-SH3BGR, FXYD6-FXYD2, ADGRA2, RBMX, PHTF1, PRDM4, CSNK2A1, NRG1, NUMA1, EP300, PBRM1, TTC8, NDUFA7, MAGT1, INPP5F, FBXL20, FXR1, BMPR2, LETMD1, DLG5, ASCC1, RBBP8, SDAD1, ABRAXAS2, TMEM14C, WIPF2, SLC35A3, PDPR, SKP2, RBFA, LYPLAL1, RAB22A, FRMD8, DDB2, INF2, NELL1, SGPL1, DIP2B, RAD23B, DAB2, IQCK, ILKAP, MTNAP1, PTPRA, KIF13A, CARD8, SEC16A, SEZ6L2, ATE1, RETREG3, TFPI, TBL1XR1, AMT, CDH3, LTBP4, SCAPER, RAB4B, LDHA, LSM14A, DHRSX, TCF7L2, PELI1, IGF2BP3, CHD1L, KDSR, LRRC40, KCTD20, HEXA, MTMR1, GSE1, HARS1, PIGF, MINDY1, MYDGF, SPOPL, EZR, ALDH7A1, COPA, TANC1, NF1, CCM2, TEAD2, ALKBH6, FARP2, TSPAN3, GSK3B, TCP11L1, PHLDB2, DDX3X, TXNRD1, PRH1, NAV2, PCBP4, RRP12, ANKRD36, CCDC183, CS, NFYB, DDX42, AGBL2, ZC3H11A, VMP1, CRTC1, EAF1, KLK6, TUT4, SEPTIN2, SH3GLB2, LSM12, TVP23A, HBS1L, PPP1R12B, CHD2, TMEM87A, PRRC2A, NEB, NUBP1, CCDC82, MCM3AP, BCL2L2-PABPN1, RELA, CCDC66, BCL7B, APC, NRG2, ERGIC1, RPN2, SLC25A26, PLAT, SCAMP1, MYSM1, NAA60, COQ5, NECAP2, G3BP2, RAP1B, ZNF608, NCKAP1, COL25A1, ARHGEF1, AKR7A2, MTMR2, PRDM8, TMEM25, LARP1B, SLK, NEDD8-MDP1, ABHD18, TASP1, BBS1, FER1L5, TJP1, DNM1L, CENPN, DISC1, TPM3, LRRFIP2, GALNT10, CIZ1, PTH1R, POMT1, EDIL3, TTLL4, SLC35B2, CEP95, ZC3H14, PPFIA4, ACP1, ZNF821, CLN6, DPH2, DOCK4, UTY, HCLS1, RIOK1, CAST, TMEM14B, FIG4, ODAD4, SND1, POLK, EPB41L1, SLU7, MARK3, TAX1BP1, BUD23, PDIA6, GSTA4, PRRC2C, PDLIM7, HS1BP3, GPATCH8, LIAS, CREBBP, SPIRE1, PAK2, ZNF426, PMF1-BGLAP, CYP20A1, P4HA2, HPS5, FXYD6, LMO7, DOCK9, RAB28, MAPK8, AGFG1, PHF1, AGTPBP1, CAMK2D, KIAA1217, APH1B, ERCC1, NHSL1, FUNDC1, TRAPPC12, CTBP2, ZSWIM7, MRPS25, IGSF9, AMDHD2, DCLRE1C, KLC4, DIABLO, CEP76, ZSWIM6, TBC1D5, DOT1L, ERG, MIGA1, PCID2, OPA1, KIF23, NEXN, TSPAN6, MKRN1, DDX55, RPLP0, CARF, MRPS15, HAT1, FBLN5, ARMC8, TMEM225B, SPATS2, GFPT1, MLH1, METTL15, ZNF655, ARIH2, NAPB, FAM131B, ACP2, PRMT2, UBA3, SZT2, STK32B, PLEKHA8, EZH1, GPHRA, FBN3, CHRNA7, FOXP2, NCAM1, NONO, IL18, PCNA, RABL3, CDKAL1, SIPA1L1, MTCH2, ST3GAL1, UBR2, MRPL42, GIGYF2, FAM221A, RALY, COLEC11, FLAD1, ZNF561, MRPL55, ITGB3BP, PSMA6, AKIRIN1, MRRF, HSDL1, ST13, KDM6A, MAPK9, TTN, CNIH1, PDK1, VPS50, CDK19, GTF2H1, MFN2, GOSR2, SLC25A3, DSN1, FGD4, GALNT14, GSDMB, ZFY, DPP8, RNF38, CSTPP1, TASOR, PKN3, CNDP2, SENP7, RAB3GAP1, KDM5C, WNK1, UBE2F, BBS9, ACTN1, FERMT2, MAPK10, RDX, SEPTIN10, GPR108, ARHGAP9, SNAP25, CDH1, TBC1D25, SLC11A2, ABI1, TSC2, ANKRD36B, TBC1D12, COX10, ATXN3, EYA2, MGAT4C, BARD1, FGFR3, KIAA0753, NOP16, PTPA, LRSAM1, COMMD3-BMI1, PMM2, GNB4, NACC2, KIAA1191, ANKRD26, SAMD11, HIVEP3, SCARB2, ADH5, SMARCC1, TOR1AIP1, PRKRIP1, ZCCHC17, VPS37C, ZNF521, NUP98, SLC7A7, ZFP14, CEP85L, TEX264, BRAP, TMEM106C, DIAPH3, PPP1R7, THRB, PPP6R3, ZNF592, SPOP, PHACTR4, PTMA, DPY19L3, ADCK2, MRPS18C, LRRFIP1, PILRB, TTC13, LDB3, TRIM33, ASXL3, NASP, INTS9, MYLK3, SNRPD3, MOCS2, RFTN1, LTAP1, RFC2, EIF3B, CCDC88A, DAGLB, MYO1B, PSTPIP2, ZMYND8, MLLT10, DNAJB6, AKT3, TNS1, CPSF7, HMOX1, CHEK2, PLEKHB2, TLE4, RANBP17, ANKRD11, PRUNE1, GRK5, ARPC4, PHTF2, ASIC3, FSTL1, BMPER, SRBD1, FAM13B, TARDBP, SS18, RPS9, AVL9, FANCA, CTDSP2, ABCA8, TMEM143, SUCLA2, WDPCP, POGLUT2, TNNT1, TRAK1, LRTOMT, FOXJ3, LOC102724594, OLFML2A, RAD54L, RIC1, WIPI2, UXT, PHF21A, ANXA8L1, SYNE1, STAT3, TCF12, TPST1, RAB1A, PTK2, KRIT1, MYL6, WDR41, CHP1, TEAD3, ARL1, ARCN1, RPAIN, ULK3, ZNF106, TRA2A, TADA2A, LUC7L3, CLIP1, ACOX1, CSNK1D, HACL1, RBM33, RNF8, MCU, RUVBL1, CELF2, SETBP1, ELP3, COL3A1, SMPD4, CEACAM1, NCOR2, RRM2B, PPIL3, NAV3, CWF19L1, GNS, ANKRD54, RNF19A, ENTPD5, TFRC, DNAJC13, SOAT1, CDC42SE2, ZBTB20, MARF1, PHYHD1, SPATA6, AK7, RPL36A, ADSL, PLEKHA5, PNKP, GTPBP10, ANKRD1, MFSD8, ADCK1, DDX52, CFTR, KIFC3, HACE1, LMAN2L, LDLRAD4, COL5A1, DDX19A, SULF1, ELOVL1, TNC, TCEA1, ASCC3, RBMS2, FLNA, WASF1, PLAGL1, KDM3A, QARS1, TMEM71, DNM2, PHAX, TPGS2, PSMD13, SCAI, ZBTB35, VEZT, DMKN, CSF2RA, SSBP3, ATF7IP2, ZNF346, GRIP1, ADAMTS12, PRMT5, MSH6, BMPR1A, MAP2K5, PTPN4, PRKX, ZNF518A, MPI, POLM, COPZ2, NARF, ARMC10, CPSF4, BIN1, BMAL1, GTF2H3, METTL5, GEMIN2, MTFR1L, CACNA1C, VPS26A, PKD2, ARNT, FN1, FGGY, POLR3C, PPHLN1, SLC30A6, USP14, PDCL, MBOAT2, MACROH2A2, GPSM2, CSRP1, BAZ1B, TWSG1, ATP8A1, ASAP1, UBE3C, INTS10, PUM2, IGF2BP2, SNX25, PAK1IP1, SLC14A1, NACA, SWT1, UBAP1, LRP8, GIT2, MLH3, ZNF573, EEF2KMT, AFG2A, KAT7, ZNF724, IFT122, RNF169, MED13, DIP2C, SSBP2, GPD2, STAG2, BICRA, TATDN3, INO80, IFNAR2-IL10RB, SBDS, EPB41L4A, SUMF2, LRP2, CABIN1, KCNMA1, MICAL3, UEVLD, CDC25C, NDUFS2, ZUP1, MDM4, PARD3, CHN1, ZFYVE27, NPRL3, TMX3, ACOT9, CACNA1D, CERT1, CSGALNACT1, MCTP2, TTC3, NUCLEOLIN, RASAL2, RNF4, CASD1, RIOX2, MPHOSPH9, PRKD3, DONSON, BCAS2, FRS2, RBAK, DYNC1LI2, DZIP1, LARP4, EIF3I, POC1B, UQCRH, HUWE1, PCBP2, LPCAT3, CSNK1A1, DMTF1, HNRNPUL2, USP7, AASDH, TTC17, RUFY3, N4BP2, HNRNPM, TAF1B, ATG4B, RGL1, CACNB4, ARHGEF7, MTIF3, MBD1, DDI2, RCOR3, DNTTIP1, DLG2, NDUFA5, CROCC, GALK2, PTPRD, INPP5J, SNX7, MTHFD2, PTGES3L-AARSD1, GOLIM4, STT3B, SYDE2, BBOF1, HMGCS2, IRF3, PC, STRA6, KATNIP, RPL5, ZNF483, TOP1, EPB41, NAA16, NT5C3B, MGST1, RNPEP, ABCC1, DLST, ACTN4, COL11A1, PHF3, DNMT1, GBF1, SMPDL3B, EMID1, MPPE1, MAPKBP1, RFX2, FYN, CFAP263, HSD17B4, NMU, TOP6BL, PMS1, TRIM24, SLC35A1, RAPH1, IPO7, HAUS1, ZMAT4, TET1, ELMOD3, TK2, RC3H2, GINM1, USP48, CDK6, PIGP, UBE2V1, ZNF266, MRPL4, TBC1D23, STK40, SCFD1, CTU2, PLA2G6, ASNSD1, BCL2L13, RIN2, ARPC4-TTLL3, RINT1, CNTRL, NAT1, NEDD1, ACO2, BCL2L11, DYRK1A, KLHL12, GPHN, DENND2B, CAMSAP1, AHI1, ARMC1, TRDMT1, HSCB, MINDY2, CANX, ST3GAL6, NDUFA10, MEGF8, ACAA1, LIN7B, IST1, LARS1, CDH13, TPRA1, TRNT1, DNAJC16, TAF1A, NBPF9, AGER, NBPF26, CHFR, WDR19, DDX5, CCDC14, KRTCAP2, RUBCNL, ALG13, SPG21, DAP3, RAB18, TSPAN14, DUSP22, LYRM1, REXO2, MYO9B, AREL1, PRR5-ARHGAP8, MAPK14, AGK, COA8, KANSL3, NR2C2, IFT38, TTC21B, AP3S2, NSUN2, ATG16L1, PGS1, EIF3L, N4BP2L2, ABCB8, ZNF438, PIGQ, DDX46, PHLPP2, TCF3, RNASEH2B, LTBP3, KARS1, EBPL, MFF, SFXN2, DMXL1, COPS3, PACRGL, SLC25A36, CDK7, PPFIBP1, RAD51C, TMBIM6, CD46, RELN, SGIP1, B4GALT6, IL1R1, PI4KB, POLR2G, SLC39A14, ABRAXAS1, GPHRB, MAPDA, CYBC1, CAMK2A, TNRC6B, GRB10, NEK7, PHGDH, IL11RA, GSN, CTIF, PRKN, SP3, DPM1, ACHE, BNC2, PLEKHA7, TBCEL, GSS, ZNF827, TANGO2, ZNF286A, UBXN11, FCHSD2, IDH3A, TEAD1, MFAP3, FHOD3, VPS36, EIF5B, GOLGA4, ST7, ITIH2, HFM1, TMEM116, PARP14, CLASP1, RSRC2, C15orf40, PTCD2, DOK5, CDKL3, FERMT1, HMBS, CREB5, CKLF, MTM1, MIS18BP1, PARK7, CLCC1, PNPO, TMEM259, SRP54, FLOT2, ACTN2, DENND5B, SIPA1L3, ARHGAP6, SLC4A8, NMRAL1, TPM4, ADGRL2, ADAMTS13, PARL, TFDP2, CNOT8, DPY30, AEBP2, CD6, TLK1, WWP2, RABGEF1, AGPAT4, NOM1, KATNA1, LMBR1L, CCDC57, VCAN, NUCB2, CAP1, FAM228B, SUN1, SSB, COL8A1, GLB1, RAP1GDS1, RALGPS2, GCOM1, REXO5, GIPC1, USF3, TRAF5, PPP1R1A, RPE, GABRA2, CFAP36, CRTC3, RBFOX2, SLC25A24, NAALAD2, SETX, ABCA1, YIPF2, EIF2AK1, SPTLC1, APTX, ANKRD13A, USP9Y, HIF1A, RPS24, ABHD14A-ACY1, RAP1GAP2, TMA16, PRPF3, MALT1, CDK14, ZSWIM4, GMCL1, PPARD, ANAPC10, TC2N, GALNT7, ANXA2, SERPING1, PIP4K2C, ANKS3, HUNK, OGDH, BACH2, PHC1, CDS2, BTBD7, P4HA1, GXYLT2, RAB5B, PIGN, INTS14, TRNAU1AP, FREM1, DERL1, ZNF451, HNRNPR, NR6A1, SPATS2L, SH3PXD2A, BIVM, ZNG1B, SLC25A45, ATG7, MLIP, ETFA, BSDC1, EML2, COL9A3, MOG, POLR3GL, TRPC4AP, SCP2, METTL24, SEC31A, SGCE, CDC42BPA, WDR45, SVIL, CDK5RAP3, ZNF268, MCM8, ESRP1, TNRC6A, SOX5, DHX35, TTC7A, ANKRD12, TAB3, UBFD1, MBD2, ADAM9, CACNB3, GAPVD1, PFKL, EPS15, KIF21A, FKBP15, ANKRD17, PTPN1, NFIX, NIPA2, FLCN, ECD, CCNJL, ZCCHC8, DGCR2, RAD51AP1, KDM5D, SNX19, ADAMTS9, PCNX1, EXOC7, KLHDC1, PITPNA, HMGN2, PPOX, IFT52, POGZ, FAM177A1, LRRC20, TNNT2, ARV1, AMD1, ATP2B1, TAF15, PTAR1, PHF20, IL6ST, MYH10, CCDC117, KIAA0319L, RUNX1T1, PTK7, NFE2L1, ADAM32, IKZF3, DDX21, ABCD4, KPNA5, C11orf58, MEGF6, SPG7, HNRNPH1, ATP5MJ, DNAJC8, YIPF4, UPF3B, EPRS1, ZNF322, CAP2, COPS8, RAB6A, ERBB4, LDLR, NBR1, FAM135A, SEMA4F, HNRNPLL, KCTD10, MOGS, NFIB, TMCC1, ZNF100, REX1BD, C1orf198, SHOC2, WASHC3, DNM1, RAI1, INPP4B, DNAL1, RIMS2, ANKRD50, EXOSC9, MFAP2, ARAP1, ARRB1, MSI2, SNF8, TMEM87B, SLC25A33, APEH, RMC1, NFYC, SREBF2, SAXO6, ANK2, STXBP3, MSH5, RCSD1, ARB2A, CNTN4, NGLY1, DOCK6, GNAI3, TMEM175, UBAP2L, CIAPIN1, FAM149B1, FRMD5, NRDC, MEAF6, MGAT5, BAG6, ITGA8, BMAL2, RNF10, RTN4, ADAM15, EML6, PPP2R3C, MARCHF6, MPDU1, MTA1, TJP2, NPHP1, XRRA1, RHPN2, COP1, NUDT4, NPL, SLC25A32, HLCS, NUP85, COL4A5, SH3YL1, IKBKB, LYPLA1, PIGT, RAD50, ATP6AP1, NSUN6, SCMH1, NUP54, NEMF, WARS1, DARS2, ASAH1, ENO1, CTSB, CHID1, SEC11A, SBNO1, SUGP2, GCNT2, SRSF11, TBC1D15, SYCP2L, ATAD1, CSPP1, SMARCE1, CDK11B, MYRF, GRAMD2B, KLHDC3, ILRUN, CAMK2G, ASCC2, AP3M2, EI24, ISYNA1, TLN1, SUDS3, PRKRA, ITGB1, KDELR3, ARID4B, YWHAE, DLG3, CPLANE1, DCAF6, TMEM44, USP39, HDAC8, PRKCSH, GPATCH2L, TBCD, MAP2K4, SLX4IP, ITGB5, TSGA10, GDAP1, RNF14, PCLO, TGFB1I1, ELF2, SRGAP1, ZNF559-ZNF177, ABHD14A, HECW1, NAE1, LRBA, XIAP, ATOX1, SLC7A2, DICER1, SPATA13, NEURL1B, NPM1, NDRG4, ZNF585B, DENND1B, RBM23, HSPA12A, PSME4, UBE3A, UQCC1, RAD17, ANXA3, AKAP9, PDSS2, AKAP13, PGAP3, MTERF1, JARID2, CENPO, PUS7, AMBRA1, IGBP1, MCUR1, CENPT, ORC5, ATP6V0A1, TTC23, SLC37A3, CAMSAP3, HAX1, DERL2, ACY1, AURKA, MRNIP, DECR2, TGFBR3, GLG1, METTL26, MTR, EDEM2, KAT6B, SEC63, MYO3A, ACBD5, BCAS3, ABCB9, MICU3, RGS6, PIK3CB, ANXA4, SASH1, SEC22A, WNK2, TCTN1, ARMH4, NFATC3, BTN3A2, MICU1, EPB41L3, PHACTR2, SORBS2, BABAM2, RDM1, PDLIM3, SKP1, ENAH, ACSL1, PGAP2, COL18A1, MELK, RYR2, DIPK1A, RCBTB2, WDR27, NMRK2, IKZF2, HAUS2, HSD11B1L, DHX30, GSTZ1, ZNF66, USF2, UBR1, SENP2, PRKAG1, C1orf50, CEMIP2, INTS4, ARHGAP26, PKNOX2, LIPH, ARHGAP10, HCFC2, GUSB, HK1, NAP1L1, AFMID, SNW1, GLS, WDR45B, PIKFYVE, CSNK1G3, MEIS2, DPH5, ST3GAL3, TRPM4, ABHD12, CEP290, ITPR1, BRCA1, CD164, IFI16, ZBTB25, DNAAF9, PKM, YAF2, ITGA7, CCAR1, PPP1R12A, CRTC2, CPT1C, PSEN1, UCK2, SLC25A17, HP1BP3, TASOR2, MTF2, CEP192, CAPRIN2, ZNF121, KANSL2, USP53, TNPO1, U2AF1, NDUFS4, VEGFA, PSMB3, ALG9, ZNF283, TRAF3, PDE8A, ABCB6, ST3GAL4, IFNAR1, ESRRG, RBM39, COL13A1, TSC1, SOX6, PREPL, OCLN, RNPEPL1, ENOX1, PTPRM, MARCHF7, ATRN, IVNS1ABP, HNRNPDL, HMGN1, ZNF568, CDHR3, UGGT2, YPEL5, AGAP4, SOS2, RPS6KC1, FNDC3B, SACS, SIPA1L2, ADAM19, HECTD4, MTG2, SESN3, CLN3, STX16, CYP3A5, UPF3A, TLK2, DCTN6, HNRNPA2B1, ATG13, DNAI3, TRRAP, SLC38A9, DGKA, USP54, SCPEP1, FLOT1, HNRNPC, UBE4B, CCNL2, CCDC112, MCCC1, MARS1, THADA, PCP4, KCNT2, SPTBN1, NEO1, CDC42SE1, TRAPPC9, NIN, ADGRB2, PMS2, MTHFD1L, IL32, TSEN15, THOC1, COPE, NUP43, IMPA1, PCNP, RAB34, SNX14, ME2, ST7L, HEXD, RNF121, DOCK1, TYMS, MOB1A, DNAJC21, FBXW2, MAVS, CREM, CHKA, STRADA, PROM1, LSS, SEC24B, SENP1, ACER3, EIF4G3, CNIH3, ZNF415, ATG3, GYG2, DTNB, CTTN, MED24, DENND10, SH3GLB1, SNX6, LDAH, KIAA0586, YY1AP1, PTPRS, IFRD2, SPINT1, GOLT1B, PABPC1, ATIC, TRIQK, NBPF12, SWAP70, FGFR2, LAPTM4B, PCCB, KIF27, BORA, SLC71A2, OSBPL1A, EXO5, CLK1, IDH1, ERLEC1, BCL7A, B4GALT4, TECRL, DAG1, LOC128125816, WDR86, PAFAH1B2, SLMAP, MOK, FGFR1, EPB41L2, PYCR1, OPTN, DCLK2, MAPKAP1, ACAD10, SNRPN, ANKRD28, BCAT1, TBL1Y, SOS1, MYL1, ST6GALNAC1, TOM1L2, MOB1B, GLOD4, ALPK2, LAMA5, MEF2A, UBXN7, CALU, LSR, LMBRD1, DBNL, AKAP12, POLN, ARHGEF11, FAS, WDR37, TRIT1, DGUOK, SLTM, THBS3, TOP3B, MED17, TOM1L1, BRPF3, PTGES3, TIMM50, TMX2, ALG8, GET1, RNF2, SFT2D2, ATM, MAPK6, MCOLN3, POP4, ITCH

Column: 41467_2023_39965_MOESM12_ESM.xlsx-MXE_WTvsNLS_R634Q-Unnamed_1
Caption: and exon skipping events 277 compared to 536, respectively, Supplementary Fig. 4g–i, Supplementary Data **9**  Supplementary Data 9
Genes (1835): CREM, PPIA, RAD54L, ST3GAL3, SLC39A9, KIAA0753, INTS10, DLAT, OGDH, CFAP20DC, MTF2, APP, STK32B, MKRN1, DHX30, MRNIP, SLC38A9, GLS, ZNF100, SNX14, WDR86, DNAL1, CDK7, PSMD1, DZIP1, NBPF9, ILRUN, SLC71A2, TNFSF13, ADAMTS13, FBXW2, ATG13, ZNF483, RASAL2, RMC1, SLC25A17, APH1B, FREM1, GIPC1, ASXL3, SHOC2, NFIB, SEC22A, SWAP70, ATP7B, MEIS2, ARNT, RIN2, AHI1, MFAP2, IKBKB, PARL, EIF2A, COPE, SPATS2L, PNKP, KPNA5, BCL7A, SCAMP1, NDUFS4, LYPLAL1, SERPING1, ZBTB25, BBS1, AKT3, TTLL4, DOCK1, NCBP3, TMEM126B, ZBTB8A, MELK, CASD1, FLOT1, RAD51D, PTGES3, ZNF83, TPGS2, EZR, SYT7, SLC39A14, ARRB1, SLC35D4, ZNF438, MPPE1, MRPL55, PPP6R2, RGS6, FCHSD2, TBCD, KDELR3, ACTG2, DSN1, OPTN, JARID2, UBE2V1, PKD2, MAPK8, GOLIM4, CCDC183, ZNF724, ARHGAP6, ATP7A, FBN3, TTC7A, GFPT1, NECAP2, HSD11B1L, HEXD, RELA, THADA, ZNF266, DNAH14, FBXL20, NAA16, MFF, MFAP3, KIFBP, TMCC1, CPLANE1, WDR27, DARS2, ANAPC10, CPSF7, TNPO1, SWT1, EDIL3, MCTP2, TANGO2, DNAJC13, GLG1, SETX, MSH6, MTFR1L, CDK6, SPG7, PI4KB, ARHGAP12, AASDH, TEX264, RAD51C, TRNAU1AP, ITGB5, USP14, CCDC66, AKIRIN1, CSGALNACT1, SASH1, ARIH2, RNF14, DERL1, KLHDC3, PIGP, PDPR, AFG2A, ACTN4, BTBD7, FSTL1, MYLK3, FAM177A1, PDCL, CREBBP, SCP2, TASP1, SVIL, PRKRIP1, DECR2, GTF2H1, SIN3A, TRIM5, KDM5D, HNRNPDL, MYO3A, ATP2B1, CAST, PRKCSH, ZNF415, CARMIL1, MED17, HNRNPC, COPZ1, MPI, COL8A1, TCF7L2, LIPH, LMO7, RCSD1, PHF20, MED13, MED24, ACIN1, KLHDC1, STAT3, TRPC4, MTR, ST3GAL4, FYN, POLN, PRRC2A, GSK3B, CFDP1, GET1, ATRN, RNF121, TMA16, MED13L, CHID1, PMS1, LRRC40, SEC24B, INTS14, RPL36A, IDH3A, TBL1XR1, RNF19A, CYP3A5, NAV3, CHRNA7, MOB1B, NIN, FERMT1, LDLR, GTF2F2, PHGDH, ZNF322, ZMAT4, TMEM106C, METAP2, SLC30A6, PHF3, EPRS1, SLC25A26, KCNT2, TPM1, FUNDC1, HAUS1, PTPRA, CHD1L, TEAD1, SLC11A2, PDE9A, DENND5B, CDH13, WDFY1, GLB1, FER1L5, UBR1, COQ5, ADNP, DPH2, MAVS, TLE4, TTC21B, NUMA1, HIF1A, MAPKAPK5, CARF, UEVLD, MINDY2, AEBP2, RUVBL1, MICAL3, DGCR2, LTBP4, LDHA, BORCS8-MEF2B, SLC14A1, IKZF3, TARDBP, RAB5IF, SSBP3, DDR1, RIC1, SRBD1, XRRA1, CHD2, TBCEL, RPS3, TJP1, POMT1, ACER3, SEC16A, FN1, USP53, NFE2L1, RC3H2, CCM2, MYH10, HNRNPM, SH3D19, APEH, MRPL48, NAE1, RUBCN, RANBP17, GSS, DPM1, BBS9, TRAF3, ABHD17B, CSF2RA, BCAP29, PABPC1, ZNF778, MALT1, TNRC6B, ZNF562, FAM13A, CCNJL, HP1BP3, PIGF, TRRAP, FLCN, NDUFS1, TRPM4, ABCB8, TSPAN3, IGBP1, TOPBP1, PRDM4, COA8, HMGN3, AMBRA1, MPHOSPH9, CD164, PIP4K2C, ZNF559-ZNF177, CEMIP2, RUBCNL, POLR3GL, EML6, ELP2, DNM2, SESN3, DIP2B, TMEM25, TTC17, MEGF6, DENND10, BUD23, ABHD14A, BCAT1, WDR45, KLRC4-KLRK1, SLC50A1, BICRA, SEZ6L2, ILKAP, ARV1, CALU, ANKRD42, CCDC82, CFAP36, MIGA1, OPA1, DLG3, ARPC4, ACO2, PPP1R12A, MOG, GPHRB, GRAMD2B, POP4, COL5A1, NUMB, LARGE1, STK38L, SH3YL1, SNCAIP, SDAD1, MOCS2, ST7L, TOP6BL, GTF2H3, TSLIG1, AGAP4, EPHB4, NAALAD2, SEPTIN2, PFKL, NUBPL, USF2, ST3GAL1, ZNF268, CASK, DMKN, PELI1, HMOX1, LRRFIP1, LSM14A, YIPF2, UBXN11, CEP112, ENO1, USP7, DDX52, KATNA1, ETFB, PLEKHA5, TAB2, HACE1, CNOT8, SMARCC1, TPM4, DBNL, CEP95, DOCK9, WNK2, CANX, SMARCE1, VPS13B, PLEKHA7, FLAD1, SENP7, SULF1, ABRAXAS2, SIPA1L2, RSPH3, GALK2, UBE2C, PSTPIP2, ANKRD24, VPS36, COL4A5, ZNFX1, MTIF3, TRNT1, NSUN6, CERT1, IL32, NOM1, CMC1, STRA6, ZSWIM7, IPO7, IQCK, TBC1D5, LYPLA1, OGA, PCNX1, FNDC3B, DDX46, ACP2, ASH2L, CNIH1, SOAT1, APC, RAB22A, PDIA6, STAU2, EIF3I, SGIP1, GOLGA4, DLG1, ANP32E, ULK3, CPT1C, NPL, DCLRE1C, CEP192, LARS1, SPINT1, BCL2L2-PABPN1, STRADA, WDR37, RBFOX2, PAFAH1B1, ATAD1, AURKA, PAFAH1B2, SYCP2L, DPH5, ANKRD26, MSH5, BMPR1A, CDC42SE2, RBM39, COPS7B, ABCA8, NDUFA7, IGSF9, IVNS1ABP, SLC25A3, CDK10, SP3, CTBP2, RRM2B, NDE1, FER, ENTPD5, ABI1, ZNF518A, MCM3AP, IL6ST, DDB1, MEF2D, KIF27, STXBP3, FAM221A, PSMA6, SKP1, SUGP1, LOC102724594, RANBP10, RAB4B, MCM8, CDH3, PTPRM, IDE, PPFIA4, SLC47A1, ATXN3, THOC1, PHLPP2, DCLK2, NR6A1, ANKRD28, LSM12, ANKRD54, CENPN, TGFB1I1, MEF2A, HUWE1, ANKS3, KIAA1191, PITPNA, DPY30, DNAJB6, UPF3B, CTSC, WDPCP, SORBS2, ELF2, ZFY, CENPO, DNTTIP1, PGAP3, AGTPBP1, TSC2, WIPI2, CRPPA, MINDY3, UQCRH, RABL3, HECW1, FAM228B, ATG3, TASOR2, TBC1D22A, HCFC2, SEC63, RNF169, PHF1, MTHFSD, PDLIM1, ERGIC1, SOS1, ADSL, SLC38A12, SEMA5A, YY1AP1, ENAH, RNF38, IRF7, VEGFA, USP9Y, ARHGAP9, PRH1, EPB41, KAT7, TMEM14B, RBBP8, SNX25, RUFY2, CCDC14, SLMAP, WASF3, PSME4, FAXDC2, DDX5, CEP85L, TPM2, SYNE1, GRB10, NBPF12, USF3, CCNY, DPP8, COL18A1, REXO5, BBOF1, CLASP1, TEAD3, PTCD2, ITGA8, TRIQK, KIF13A, WDR19, SLC7A7, DDX19A, NDUFS2, PMF1-BGLAP, MEAF6, CROCC, STX16, ACOX1, ZNF585B, SERAC1, SPATA6, TBCE, MAPK10, ASNSD1, TNNT2, SEC31A, HHAT, TARBP1, MCCC2, DLST, DDX6, MYOCD, KCTD20, RBMX, CCNL2, SSBP2, MOK, ESRP1, RNPEPL1, CDK11B, PLEKHB2, RPL26, SCAI, TLK1, EIF3A, PNPO, ITPR1, FMR1, PSMD13, SLC35B2, MAPK6, TAX1BP1, PPFIBP1, RAPH1, PHC1, MBD1, FPGS, ANKRD36B, PRPF3, COPS3, RAP2C, TAB3, RAB34, NFYB, SLC4A8, CSRP3, GRIP1, ABCF1, FLVCR2, CD46, COPA, CDS2, ARMH4, SAMD11, TSEN15, MARCHF6, IL18, CTU2, KIF23, TASOR, MDM2, SRSF11, EVI5, BCAS3, POGLUT2, BMPR2, PUM2, SLC25A45, PTPN2, CDK19, CAMK2G, CAMSAP1, NUCB2, SYNJ2BP-COX16, RAB3IP, CSNK1A1, ALG9, DMD, ABRAXAS1, TRDMT1, HPSE, ITGA7, WARS1, ALPK2, ASAP1, HMGN1, MTERF1, BRAP, AMD1, MCUR1, CRTC3, RCBTB2, PXDN, PTPN4, DDX3X, ATP6V0A1, ABHD18, B4GALT4, THBS3, ERLEC1, PPARD, PFDN5, VEZT, KDSR, GPD2, RNF146, N4BP2L1, BID, FBLN5, NASP, CTDSP2, PLEKHA8, KDM5C, RAB18, ESRRG, IL1R1, ZNF143, SNAP23, TTC3, DNAI3, DNMT1, MTM1, NRG2, GOSR2, NCKAP1, NACA, MTHFD1L, PRMT2, CSNK2A1, GBF1, C22orf23, CACNA1D, ACTN2, AP2A2, ANXA4, MCOLN3, GPR108, CS, DOCK7, CENPT, UBE3A, LMAN2L, CSTPP1, ADAM19, TRIM33, BARD1, LTBP3, UTY, SLC25A24, STAG2, TRIP12, MTNAP1, PC, ZNF283, FLOT2, CAMSAP3, ATG16L1, SNRPN, BIN1, POLK, IRAG1, MLH1, PPP1R12B, WASHC3, COX10, CACNB4, GALNT10, CLN6, BAZ2B, GTPBP10, CCNYL1, SPRYD3, DLG5, LIN7B, ZFX, AGBL2, PGS1, MFSD8, METTL24, TAF1B, TMEM87B, HBS1L, SNF8, ASPH, MGAT5, P4HA1, SNX19, PARP14, POLR2G, RAP1GDS1, CCDC112, INTS9, TMEM44, BCL7B, PLS3, TBC1D15, SPATA13, INTS4, MICU1, SLX4IP, GIT2, LRBA, TTN, PLA2G6, HMGCS2, PIKFYVE, WNK1, SNAP25, NT5C3B, SUMF2, DMTF1, INO80, ZNG1B, HNRNPLL, PEAR1, DNAJC21, FOXP2, LTBP1, TOM1L2, PHYHD1, ALG13, ATP8A1, PRKX, ZBTB35, FGGY, DCTN6, CENPH, HMBS, PIGN, MTMR2, SIPA1L3, CACNB3, CFAP263, GNAI3, CEP290, RYR2, RELN, MOGS, BACH2, PTGES3L-AARSD1, CSNK1D, DGUOK, PRUNE1, CRELD2, ZNF470, DLG2, ETFA, PTPRD, NUP98, TMEM225B, PYCR1, MGST1, PACRGL, TNNT1, HECTD4, PDSS2, PTPRS, ABHD14A-ACY1, POGZ, ANKRD12, STK40, SBNO1, SND1, NEDD1, PHLDB2, EIF4G3, WIPF2, EXO5, FBXO7, ORC5, TMX3, NEDD8-MDP1, RUFY3, ARPC4-TTLL3, MTHFD2, MACF1, DAB2, KATNIP, HIVEP3, IKZF2, SLC25A33, MRRF, ASIC3, HJURP, COP1, WASF1, EPB41L2, CLK1, ASCC3, RALGPS2, MAP2K5, VPS37C, MBNL1, RABEP1, PROM1, REX1BD, COL9A3, MARS1, CREB5, UBE2F, RPS9, MYL6, SRGAP1, CHKA, UBAP2L, NOP16, MTG2, GSTA4, RNF4, RABGEF1, HAUS2, LDB3, NUP85, ANKRD6, STAG1, SENP2, SPG21, HDAC11, ARCN1, TCP1, NCOR2, CTDP1, CLIP1, KANSL3, NIPA2, DPY19L4, YAF2, PTPN1, SYDE2, DEK, CEACAM1, ST6GALNAC1, NELL1, OCLN, TSPAN14, HOOK3, DIAPH3, ABCB6, PSMC6, VCAN, HABP4, ANKRD17, TECRL, COPZ2, AKAP12, RPLP0, FXYD6-FXYD2, BSDC1, FXR1, ZUP1, DIABLO, PKN3, NF1, INPP5F, MARK3, IDH1, COL13A1, PKNOX2, SLK, TRIM24, BORA, APBA2, RPL5, LRP2, EIF5B, SCAPER, LTAP1, XRCC6, CNTRL, NBPF26, TMBIM6, ZNF655, AVL9, RBP7, PDE10A, CKLF, SPATA18, CCDC117, TBC1D25, EZH1, UBA3, BAG6, NSRP1, RAD23B, POC1B, MYNN, ALKBH6, NAPB, RDX, EBPL, MPP2, PCID2, TTC23, ATP5MJ, BNC2, ABCB9, USP32, CEACAM19, BTN2A2, TGFBR3, ACAD10, SLC37A3, SUCLA2, MAPKAP1, DONSON, TRAF5, MARCHF7, BCL2L11, EIF3L, TATDN3, EXOC7, NEDD4, HSCB, ATP6AP1, ITIH2, FRMD8, NT5C2, INPP5J, NEURL1B, PSMA4, RPS6KC1, BKGD, ZSWIM4, HMCES, C11orf58, MAP2K4, DNAAF9, SSB, BCL2L13, PAK1IP1, NARF, XIAP, DNM1L, RGL1, GSR, GPATCH2L, RAB1A, EIF3B, PARD3, KANSL2, ZNF532, PTK2, MLIP, MAPK9, NUDT4, CASP8, KLHL12, PMM2, CBLB, PKM, GSE1, IRF3, ADAMTS12, AKR7A2, CAMK2A, THRB, SLTM, TLK2, ZMYND8, ANKRD11, NGLY1, CDK14, AKAP13, ST13, YIPF4, RETREG3, G3BP2, GAPVD1, CABIN1, COL3A1, RPS24, CLN3, LRRFIP2, HCLS1, HNRNPR, ABCC1, UBE3C, DOK5, GALNT14, SAXO6, SENP1, ZNF654, PCBP2, USP48, NEK7, OSBPL10, FERMT2, FHAD1, GPSM2, UBR2, DHX35, KRIT1, ANO4, ERBIN, RINT1, LDAH, DTNB, PPP2R5C, SEC11A, NBR1, TBC1D12, DERL2, IGF2BP2, BCAS2, GNB4, TOP1, GPHN, NDST1, TFPI, MINDY1, SRP72, RABEPK, RELCH, SUGP2, TLN1, RALY, ZNF521, ST3GAL6, ATOX1, ARID4B, ADAM32, CCAR1, AMT, ISYNA1, LMBRD1, RBAK, RRP12, MRPS25, BAZ1B, NUP43, ZNF827, AREL1, BANP, WDR41, VMP1, SOX6, TFRC, TJP2, PHTF1, SCN9A, GSN, NAP1L1, ZMYM2, NACC2, CTSB, MACROH2A2, BZW2, NMRAL1, ABCD4, RIOK1, SMPDL3B, NEMF, SBDS, TNC, PARK7, COQ8B, DENND2B, DDI2, LCOR, TMX2, SH3GLB2, SETBP1, NFYC, CTIF, ERG, DZIP3, SLC8A1, TPM3, EIF2AK1, ACHE, MFN2, GIGYF2, ACTN1, PCP4, YPEL5, ARHGEF11, ZNF106, PAK2, SPARC, FAM169A, ANKRD13A, STT3B, SNX7, NCAM1, GCOM1, NDUFA10, UBXN7, LRRC20, CAMK2D, NRG1, ADAM15, SKP2, ATIC, NAV2, ELP3, ACAD8, CNTN4, KDM6A, RMDN1, ATM, CAPRIN2, RNLS, NPHP1, CPSF4, NUCLEOLIN, EFR3B, ADAMTS9, HDX, HAX1, NRDC, CRACD, VAPB, MARF1, SPAST, MVK, DAG1, TXNRD1, ENOX1, SLC35A1, PPP2R3C, DDX42, ARHGEF7, FKBP15, MYRF, CYRIB, DOCK4, HUNK, TBC1D1, REXO2, CAP1, KIF21A, GABRA2, TMEM71, TMEM14C, DOT1L, SPIDR, ZCCHC17, ALDH7A1, PDLIM7, RNPEP, FOXJ3, ST7, RFC2, AGPAT4, NMRK2, MDM4, ZNF250, EPB41L3, APPL1, METTL15, ARMC1, GET1-SH3BGR, DCAF6, SIPA1L1, LYRM1, FAM149B1, TRIT1, BRPF3, TM7SF2, RAB5B, MAPK14, KAT6B, PPOX, EI24, BTN3A2, KRTCAP2, DGKZ, DDB2, SGCE, AK7, DRAM1, PHTF2, VPS50, PREPL, SLC25A30, TCEA1, NAA25, SOS2, ATF7IP2, TET1, GARNL3, MTCH2, HMGN2, SEPTIN10, ESCO1, APBB2, TRAPPC9, PPP6R3, ABHD12, CRTC1, USP54, RHPN2, SEMA4F, COMMD3-BMI1, LRSAM1, SUDS3, PLAGL1, NSUN2, ADGRL2, HDAC5, PLAT, ZNF561, PCNA, NPRL3, MTMR1, UQCC1, PSEN1, PCLO, CYBC1, SPTBN1, FGFR2, RFX2, SPP1, USP37, KDM3A, GOLT1B, RBM33, ANXA2, TFDP2, CWF19L1, ZNF559, NR2C1, NPM1, MAGT1, YWHAE, HEXA, UBAP2, DYRK1A, SNRPD3, TOM1L1, SPOPL, ASAH1, MEGF8, LAMA5, KIAA0825, COPS8, MPDZ, TMEM175, PPHLN1, HNRNPH1, CSRP1, KIFC3, P4HA2, TBC1D23, CDH1, GABPA, RBM23, ARID1B, PDK1, SFT2D2, MCU, SPATS2, PTMA, ZNF592, ACAN, EPB41L4A, RIPK1, ZCCHC8, CNOT2, BMAL2, CDKAL1, KIAA1217, C1orf50, MICAL2, ABI3BP, PRRC2C, PHACTR4, CAP2, PTK7, ADGRB2, SCPEP1, NAA60, GPATCH8, C15orf40, CFTR, COMMD7, BIVM, ATE1, TAF15, ANKRD36, RBMS2, MYSM1, HNRNPUL2, USP39, TRIM37, ZNF608, HARS1, FGFR1, EDEM2, TPST1, RAB6A, ARB2A, ENDOV, TRAPPC12, ITGB3BP, AP3S2, PSME3, SGPL1, ZNF121, UBE4B, COL25A1, PHACTR2, UBFD1, SAP30BP, UGGT2, ACSL3, SPOP, CHEK2, EXOC6B, HS1BP3, PRMT5, DUSP22, CDC42SE1, PHF21A, FAM131B, FHOD3, EIF4G1, MTA1, TC2N, RNASEH2B, LAPTM4B, SUN1, RIOX2, RNF2, CDC42BPA, CNIH3, PTH1R, PBRM1, RNF216, SCFD1, FRMD5, HAT1, MBOAT2, CDC25C, CSNK1G3, NDRG4, TMEM87A, LMBR1L, KCTD10, ODAD4, AGER, ZNF821, TNS1, IL11RA, NMU, OLFML2A, MRPS18C, ACSL1, GUSB, CCDC88A, HLCS, SH3PXD2A, NUBP1, RNF10, LDLRAD4, DAP3, MRPS15, RASA3, USP13, POMGNT1, LUC7L2, ZFYVE27, ANKRD1, RPE, IFT122, MGAT4C, ADAMTS1, MRPL42, DNAJC8, MLLT10, IP6K2, ZC3H14, TOR1AIP1, ARMC10, PRKN, MAPDA, NEO1, HNRNPD, XPNPEP1, CEP76, DNAJC16, U2AF1, IFT38, MTA3, EAF1, SACS, HFM1, SZT2, LINS1, CHP1, SLC35A3, GCNT2, TRAK1, SIRT1, GDAP1, TMEM135, CTTN, RUNX1T1, ZNF568, LPCAT3, IFT52, LRP8, PRR5-ARHGAP8, GSTZ1, ZNF814, TANC1, SGSH, MAP4K4, TK2, ERBB4, SNW1, SRCIN1, HPS5, NFIX, UCK2, ZNF426, DPY19L3, PDCD2L, MCCC1, ARL1, HSD17B12, BMPR1B, FOXP1, SPIRE1, FGFR3, GRK5, TRA2A, SCARB2, DGKA, MYO6, FXYD6, GLOD4, AGK, DIPK1A, MYDGF, B4GALT6, TMEM116, AP3M2, RDM1, NONO, UBAP1, RAB28, TCP11L1, RAP1B, TWSG1, PUS7, KIAA0586, SH3GLB1, EMID1, USP25, LIAS, IL17RC, HDAC8, SLC25A32, EPS15, TPRA1, ADGRA2, NDUFA5, SOX5, TTC8, ARHGAP26, AFMID, SRP54, CIZ1, ACOT9, ZNF346, PRKAG1, BIRC6, MPDU1, ARHGEF9, ACY1, CDK5RAP3, PIK3CB, ANKRD50, TVP23A, ING5, SMPD4, ELMOD3, BABAM2, LARP1B, DYNC1LI2, DNM1, GALNT7, NAT1, SNX6, FIG4, TADA2A, ECI2, CD6, CELF2, TMEM98, RAD17, IGF2BP3, PMS2, PSMB3, RPAIN, ITGB1, NFATC3, PIGQ, TSPAN6, ARHGAP10, MAPKBP1, METTL5, ECD, PRDM8, HK1, NHSL1, NEB, SS18, MLH3, PIGT, N4BP2L2, DAGLB, ZSWIM6, PPP1R1A, RAB3GAP1, ARAP1, TBL1Y, ALG8, TCF12, NEXN, RTN4, ABCA1, WDR45B, ANXA8L1, KLC4, BRCA1, ATG7, NIPBL, PPIL3, PSTK, ZNF573, DIP2C, FAS, PCNP, KARS1, TCF3, ADAM9, GYG2, ZFP14, TAF1A, MOB1A, EML2, RAI1, HSD17B4, ERCC1, TSC1, PPP1R7, PDLIM3, MSI2, TUT4, AKAP9, MBD2, CLCC1, PCBP4, TTC13, DHRSX, NR2C2, LSS, PILRB, COL11A1, CTNS, ZNF286A, FAM135A, ATG4B, INPP4B, C1orf198, DISC1, APTX, COLEC11, RBBP7, PDE8A, WWP2, TIMM50, TMEM259, GSPT1, MAEA, EIF2B1, ACBD5, ARHGEF1, GPHRA, PRKRA, CYP20A1, ACP1, MYL1, ITCH, ARMC8, STRN3, CDKL3, ADCK2, TCTN1, ELOVL1, CIAPIN1, ME2, IRAK1, EPB41L1, DDX21, VPS26A, MIB2, CERS4, HDDC2, EYA2, GINM1, CKLF-CMTM1, TFDP1, QARS1, UPF3A, SPTLC1, SMARCA2, METTL26, FGD4, INF2, GEMIN2, N4BP2, NUP54, PCCB, MTX2, CRYZL1, DICER1, PHAX, EP300, OSBPL1A, MIS18BP1, MRPL4, CRTC2, ASCC2, PTAR1, POLM, CACNA1C, EFCAB13, IFRD2, IMPA1, ANK2, KIAA0319L, RNF8, TRPC4AP, ANXA3, MICU3, HNRNPA2B1, CDHR3, EEF2KMT, ZC3H11A, GMCL1, ADCK1, SIK3, PRKD3, RAP1GAP2, UXT, GSDMB, RAD50, RIMS2, TOP3B, RBFA, SCMH1, ZBTB20, ASCC1, CNDP2, POLR3C, DOCK6, LSR, TSGA10, TYMS, FLNA, BMAL1, FAM13B, SFXN2, ADH5, HSPA12A, TNRC6A, CHFR, RPS25, FANCA, LETMD1, SREBF2, DDX55, PGAP2, EXOSC9, DENND1B, ZNF66, KCNMA1, SLU7, SLC25A36, MKS1, PTPA, CCDC57, GXYLT2, MRPS10, MYO9B, DMXL1, IFNAR1, AGFG1, CD99L2, LARP4, SLC7A2, AMDHD2, IFI16, ARHGEF12, SELENBP1, KLK6, RPN2, SNX17, FARP2, MACROH2A1, CDK4, GNS, OBSCN, MYO1B, ARPP19, DHDDS, UBE2Q2, RSRC2, ZNF451, CSPP1, IST1, FRS2, PRMT7, BMPER, RAD51AP1, RFTN1, LUC7L3, RCOR3, HACL1, CARD8, TMEM143, CHN1, TEAD2, ACAA1, HSDL1

Column: 41467_2023_39965_MOESM9_ESM.xlsx-WT_nuc_enriched-gene_name
Caption: Next, we investigated whether the protein binding partners of nuclear or cytoplasmic RBM20-P**6**  Supplementary Data 6
Genes (95): PSMC5, ZNF638, PUM2, UBAP2L, RUVBL1, RUVBL2, USP9X, NCOA5, RBMX, DNAJA2, RBMXL1, U2SURP, SND1, TSLIG3A, RBM15B, SRP14, MPHOSPH8, PLK1, CCT4, RBM4, MTHFD1, ACTL6A, TIMM13, BAG3, KPNB1, RBM6, RTCB, CHERP, PICALM, PSPC1, DNAJA1, BAG2, KPNA2, PSMC6, ZNF326, SPTBN1, HSPA8, PSMC2, OGT, YTHDC1, BASP1, AKAP8L, CTTN, FLNA, PCNP, HSPA9, WDR5, CALD1, CCT6A, CLIC1, RTRAF, SMC3, WDR26, DROSHA, LMNA, RBM12B, PKP2, PPHLN1, OASL, ABCF2, IFI16, FXR1, HSPA5, SAFB, SFPQ, PFKP, PPIA, FMR1, IPO7, NONO, TASOR, RBM17, MLF2, MRTO4, GRB2, SLTM, RBM14, MAP4, GIGYF2, IQGAP1, SAFB2, SACK1A, SRSF9, TIMM8A, RBM15, EIF4B, PSMD3, VPS35, DNAJC7, DDX3X, RBM5, NUMA1, DDX1, TIMM8B, TRRAP
